Paper: PMC11014828
Gene lists read by software from the paper's tables and supplementary files (Rummagene). Names were converted to human gene symbols, whatever the organism studied; row order is not kept.

Column: 12672_2024_970_MOESM1_ESM.xlsx-Sheet1-Supplementary_Table_S1_differentially_expressed_genes_between_the_triple-negative_breast_cancer_group_and_the_normal_group
Genes (1673): MRPL37 EIF4E2 CHRM5 PRKX LIN7A H2BC3 PDCD10 ABAT PLSCR4 ZNF175 H2AC16 EIF4G1 COL5A2 ACADSB TCEAL7 NME1 PRAME APBB3 H2AC7 VAV2 TSGA10 SIM1 CREBRF KTI12 MRPL44 WLS RNF182 DCTPP1 NTAQ1 NAV3 ZNF154 RIPK2 LAMB3 HSD17B14 WARS1 ABHD3 MZT1 PSMA4 MSL3B CDK2 MRPL12 GPR19 FLVCR1 LAMB2 DSCC1 TGFB3 PARP3 PDXK WNT4 GPI IGF2 DKK3 SUV39H2 TMSB15B AP2M1 FANK1 CDK8 HEMK1 LRP2 GPSM2 TRIP13 SLC38A12 MND1 BOLA2B SPOCD1 GOLT1B DNAJC2 GHSR HPRT1 IL33 EDA2R BCL6 ELOC NAP1L2 EIF4B HMGCS2 PARPBP NOXO1 CENATAC LIMK1 CACNA1C ZNF707 APOD GGCT LGR6 ELOVL7 ZNF608 COTL1 TRIM24 APBB2 OLFML1 CTSL MTURN MAD2L1 GUK1 SCGB2A2 KIF23 SRGAP1 KIRREL1 H2AC21 MFN1 HSPA14 ATP1A2 IFI27 ATP6V1F THSD1 HOXA9 RERGL LUZP2 SGO2 APBA1 S100P POTEB CPE PSMG1 PTEN GLDC SLC16A6 PDGFRA MTCH2 EMILIN3 ADAMTS4 MMP1 GAS1 AUNIP TIMM10 DBN1 RCBTB2 IL6ST KIFC1 CENPI DLGAP5 RIDA RERE SRGAP2 LMNB1 TRMT9B DMTN PLOD2 SIX1 MSANTD3 ENAH KASH5 MYBL1 H1-5 YWHAZ BMP2K IL11RA TPM1 LSM12 ABHD17B CCN2 CKAP5 FADS2 IL7 SORCS2 CARHSP1 WDR83 UCHL1 MCM3 WDR6 ADAMDEC1 MIER3 PPAT ARHGAP20 PAX6 FANCA PDLIM3 UBE2C SPATA18 DYNC2LI1 ABCF2 MCM2 ZNF620 CLASP1 MMS22L MRPL19 PKMYT1 HOXB7 SRPX TMEM26 NME9 ARHGDIA CUL2 CCNG2 MRGBP CATSPER2 DENND2B MRPS23 COA5 RAI2 TUBB3 MSANTD2 TFB2M ABCC8 RPS19BP1 LYPD6 MICU3 H3C11 NOP53 CIAO2B SCUBE2 SNRPA1 FUCA2 CFL1 NUS1 H2BC9 FYN TGFBR2 MASP2 STK38L SOCS3 RSRP1 RBM8A RAP2B HEATR3 SAE1 B3GALNT2 PYCR1 DAPK1 SSX2IP UBQLN1 PCLAF FNDC1 MLF1 PSMC3IP FTO NEK2 PDCD5 DMD DACH1 CDCA2 H3C8 FAXDC2 MAZ ZNF214 ATP11A LGMN CDK16 LIMCH1 CCDC39 PLAAT3 HAUS6 HMGB3 CIT LRRC8D DDA1 ABHD16A CLHC1 RGS10 SAC3D1 RSPH1 UTRN INPP5J ATP1B3 SSPN LSM7 TTLL4 ANP32E TECPR2 SHC2 LCA5 PRDM2 PER2 XRCC2 NCAPD2 SLC7A14 H2AC12 FAM13B GREB1 SLC25A32 DNMT3A STIP1 CTSC DMRTC1 MAB21L1 SKA1 GPX7 H2BC5 HNRNPDL DCUN1D5 DNAJB11 SDC1 FADS1 CIP2A LIMA1 TICRR CTHRC1 MAGI1 TRH GSTM2 TMEM165 MYD88 ATP7A KIF2C CERS2 EYS URB2 CROT SKA2 LMOD1 PSMA7 DCX R3HDM1 SF3B4 HOXA5 VRK1 H1-2 ERBB4 BBIP1 CLMP CD163 MST1 TBC1D9 DSN1 TTC13 SPDL1 GRPR RFC5 DNAH7 SKA3 COL4A6 H2BC13 ZBED2 SFXN3 RECQL4 PLAAT1 S100A10 PLIN2 CCNE2 FAM241A ASPA DHCR7 SMARCA1 HYCC1 COLGALT1 RBM19 CT83 MAPKAPK5 TTC6 SEMA3G BUB1 LTAP1 MUC3A TESC SYAP1 MTDH IDI1 ACSM1 RBX1 RPL39L DCAF13 PPP2R2B MME CENPK RANBP3L ZNF730 TUBA1C NCK1 SLC35A2 CDKN2D ITM2A TBC1D31 H2AC8 C8orf76 BTNL9 MRPL47 ZNF200 CERS5 PI4K2B UTP11 ADAMTS5 TNS1 GPR137C DEK RACGAP1 H2BC14 IRS1 AMER1 GSTM1 PDE1C RAD54B SQLE C9orf40 PFN2 ZNF695 SPG11 SLC7A8 RANBP1 MCM10 TENM2 ASAP1 NACC2 BAIAP2L1 ARL6IP1 PDGFA MCM6 AIMP1 CAVIN1 CCL28 CDC7 GMPS SMYD1 FMO5 FOXK2 RPL3 KIAA1217 ZC3HC1 GPM6B BCL2 ARHGAP19 ITM2B BAK1 FIGNL1 MACROD2 KIF4A MRPL14 ITPR1 DHTKD1 WDR19 INPP4B LRP8 JAM3 MRPS15 KCNMA1 TEX30 SCGB1D1 RERG RABIF TRIM66 TAT IQUB PDHX KIF18A HASPIN SLC25A6 ROBO3 TP53INP2 SCN7A NME5 ECRG4 NMB ME2 KRT5 HPSE BDH2 CGAS PDCD4 NDUFB11 NRIP2 CDC45 CEP295 NEIL1 ADAM19 RAD51AP1 OGA HIPK2 EDN3 EN1 GTSE1 PAPLN CKAP2 PPP1R16A TPTE LEAP2 ABCA6 PXDNL MIMS1 ANO1 PTN PRKDC ZUP1 TMSB10 SOX11 NTF4 PAK1IP1 MDK BACE2 PLA2R1 MYBPC1 CA12 CLIP4 LRIG1 PRKD1 ZBTB4 GNG11 FAM47E MTBP DCK IQCN AK5 KAT7 TUB H4C9 POLA2 SLC4A7 CAPN8 E2F3 SMN1 CCNB1 PRRC2A LAGE3 BLM COX6B2 TOMM5 SPARCL1 CDKN2C CACNA1D FTL GEN1 KIF21A EIF4E3 GPC4 TFAP2B NUDT19 TMPRSS2 PGK1 GLO1 POLR2I ZC3H6 GINS2 MXI1 CENPE LILRA2 ME3 TFDP1 LY96 POTEC POLR2K CDC25B YEATS2 CEP68 TRPC3 VIT JMJD7 SEH1L DYNC2I2 CENPF UHRF1 SNAI2 ARHGAP11A SUV39H1 HMOX1 CFAP70 DUS1L GNG7 FOXRED2 JPT1 NR3C2 C1orf115 POLK PRC1 PTHLH TMEM167A VPS72 DPY19L2 SAMD5 TMSB15A ETV1 NPR3 SNAPC1 DOCK1 MYBPC3 PSMD8 PLCH1 ZNF71 ZSWIM5 CSE1L SEMA3C C1orf226 CTPS1 PDCD2L CFAP53 PDIA6 CCNA2 BOLA3 VBP1 LIN9 SMC6 KIT LPCAT2 ZNF506 SLC3A2 DESI2 ARL4A EGR3 FANCD2 TOR3A NEK10 FBXL20 ZNF177 BORA BORCS7 CENPU IGBP1 ARPC5L ATOSA RBL1 TMEM38B GINS1 LDLR EBP MATN2 ZNF367 KCNJ8 VEGFD PIGR KPNA4 GNAI3 SCARB1 FXYD5 DYNC2H1 RHOT1 ZWINT H2AJ SLC25A26 PLK2 CXCL9 GJC3 E2F8 SLC16A1 FYRD1 TMEM132A TCF19 SPAG1 BCL2L12 AKR1A1 SBSPON KPNA3 HMMR PTGER3 LTBP2 LHFPL6 DNAI4 RHBDF2 STK38 RFC2 ZNF503 CXCL2 DTYMK TOM1L2 KCNC2 EMC8 ERG CEP55 PLPP1 IFI6 EPCIP ZNF334 MMD SPRING1 FOXP1 PSAT1 TIGAR NECAB1 ANLN DNALI1 STMN1 NUF2 PSRC1 UBE2T ATP13A3 CYP3A7 P2RY1 ECHDC2 PDZK1 RAB5IF ESRP1 RORC ACTL6A CAVIN2 KIZ MX1 CERT1 UBE2S COX7A1 CD36 SERPINH1 ACER3 KLB SP2 PBK PACC1 CCT5 GOLGA8A CDCA4 JADE1 SLC27A6 PI15 GLUD1 UCHL5 INHBB NDUFAB1 RBM34 RORA PSMD14 FEN1 AMY2B CXCL11 NUDT10 SETDB2 NPY2R IL17RD RPP25 SLFNL1 ACO1 ABCB1 VSIG2 KIF5A ASPM PLK1 AMT TTYH3 HOMER3 NOS1AP SOCS2 PSMD2 SLC45A4 RBMS3 CYP4A11 CENPW MPHOSPH9 PPP1R3C PHF5A COL17A1 LYPD1 E2F1 PDZD11 SH3D19 IL20RA IMPA2 TMEFF1 VIPR1 BHLHE41 DESI1 ALG3 SLC2A1 CKS1B CD38 LMO4 CKS2 DLK2 CFAP69 CYP2B6 GRK3 WSB1 PLEKHH2 SEC13 TIMM29 TXNRD1 CCNB2 FYB2 ESR1 HBB WDR5 MARCHF8 OBSCN PLIN1 MTFR1 PPP1R14B HTATIP2 SLC7A5 RELT SERINC1 PPFIA4 SEMA6A ZNF280D CIART CNTNAP3 TCP11L2 NEK11 NUTF2 MED12L SLC35B1 CHAF1A FGFR3 SLC22A5 TARS1 MGP IRX2 SLCO3A1 PLEKHA8 AP1S2 SORBS1 H1-3 NBEA PIK3R3 RAD54L PRIM2 TACC3 DGKH NDC80 CISD1 ZNF518B KCND3 COL14A1 ARL15 SHCBP1 LENG8 PARP1 TAF4 GTPBP4 DMKN NREP ST8SIA2 ITGBL1 TMEM144 RFWD3 CX3CR1 PIM1 MSH2 ADCY3 LRRCC1 SNRPN AASS IRX3 GRIA4 RUNX1 PMEPA1 LAMTOR2 GFOD1 CDKN3 MYOF ZHX1 AP2S1 NMU SLC36A4 GNG5 CDC25A SIDT2 AHNAK DDX39A ARMCX1 PURA TACC1 CCNE1 CYCS MRPL15 RILPL2 SLC16A3 MGST3 ASB9 SOAT1 BEX2 TXNIP FRY NDRG2 RHOJ NUDT1 ATP6V0B PPP1R12B HDAC2 DMXL1 EDN2 TRIM68 ACOT9 GZMB GNG4 VPS36 SLC35F2 ASCC1 SACK1H HEBP2 KCNJ16 SIGLEC15 TPM2 TNFSF12 PFDN4 CDC6 CLSPN AMIGO2 ZC3H13 CRYBA1 CDC14A LY6G6C DDB1 UBA2 RAB2B GFM1 MLPH DEPDC1 SLC2A4RG PIK3R1 CIRBP CCNYL1 MTHFD1L PPIF MMP19 PCOLCE2 ZNF442 NTN4 VOPP1 NDN TBC1D19 MAPT AZGP1 CDCA7 LOX H4C6 SETBP1 TSHZ2 H3C3 RMI1 RNASE1 LEPR HOXA4 KNTC1 PIP BRI3BP CLIC6 CENPP ELOB SYCP3 DTX3 TOMM22 CTSO NUP93 FOXA1 DCDC2 ELAVL2 PSMB3 MYO9A H4C8 HDGF NEK3 ACADVL WSB2 BPNT1 MMRN2 MAOA CCDC167 SLC39A7 CBS PGM2 DNMBP C8orf33 FAM111B SEMA5A ANKRA2 RSAD2 DRC11 KIF18B ABLIM3 PTCD1 HOXB3 KIF5C NDRG1 OR5P2 THSD4 AFF3 ARHGEF28 DYNLRB2 ATP10D ACP5 C2 AGO2 ATP6AP2 SLC25A30 ELAPOR1 DHFR MTFR2 CEP126 GART MRPL11 PYROXD2 TBX3 GPRC5A NKX2-1 D2HGDH RNFT2 HSD17B8 C14orf132 DPH2 KIF20A SPC25 CFAP43 MYOM2 MELK GLRX2 PRDX2 HAUS8 CGNL1 PRDM6 SMC4 ICAM1 POGLUT3 MYH3 PTTG2 RUNX1T1 ZNF595 KPNA2 TAP1 ANKRD42 NCAPG2 RASA1 RUMY4 POLQ SASH1 OPRL1 TFRC CTSF POLR2D MAMDC2 NEU1 XBP1 S100A11 NEMP1 MYH11 GGH LSM2 RHOU UFD1 BYSL TRIM59 MRPL13 CAPN11 MICB LRFN4 INTU KIR3DL3 SLC39A4 GPIHBP1 EML1 UQCC2 RBM43 ATP9B TP53BP2 PGM3 FAM89A MRPS25 GSK3A TBC1D7 ALOX15B SLC6A9 KLHL13 ZNF552 TSPOAP1 NLGN4X SBNO2 XPOT COA6 ESCO2 LRRC59 CKAP2L PLAT FH CELF6 MAP2K6 PRDX4 NOP10 NUDCD1 LMNB2 RAB27B WDHD1 CALR POU5F2 HCAR1 PIMREG RRM2 LBR CLK1 TUBB2B PSD2 DRC3 ZNF528 RASEF RGL2 SYBU POP1 CAMK1D EEF1E1 MRS2 PTPMT1 LDHA PSMD12 SPON2 PCED1A LGALS1 ZWILCH AGR3 KRT15 IKZF3 CSTF2 PKD1 GRAMD1C MPPED2 SYNM PIK3C2G KIF13B GPRASP1 SKP2 B3GNT5 ELOVL5 SCN4B SHMT2 ECE2 H2AC11 SCD CHL1 MIS18A FGF1 RNF128 KCNMB1 PCNX1 STAT1 PDLIM4 CRIM1 DSC1 CHAF1B P4HB COX17 RAD51 XKR6 SLC25A33 MRPL36 CXCL14 LAMP3 METRNL SPC24 SLC26A3 HSPE1 IP6K2 H2BC26 PNISR TACO1 SLC25A5 ELF4 CPEB2 PNPLA3 HELLS PRICKLE2 HMGB2 PRICKLE1 DCLK1 SEC61A1 BRIP1 DZANK1 PLK4 TFDP3 H2AC25 SACK1D NDST1 PIR ZNF516 SCGB1D2 GPRASP2 TNS4 CAB39L SPTSSA H2AC4 SCGB3A1 TLCD4 ANXA1 SLC10A1 CDCA5 PCNA BUB1B LOXL2 NUP205 CTSV H2AX CORIN SEMA6D TIMM23 C15orf40 TMEM25 FRMD6 ELOVL1 RAP2A SF3B6 CRLS1 TEDC2 AURKA MAL2 PAK3 CDC123 SPEF2 UBASH3B KARS1 OR2B2 SPECC1 IDH2 CHEK1 RPA3 TMEM163 COX7B PAXX CCL18 CD200 LYAR COX8A PPM1G ATG14 MYLK GPX2 TSPYL2 COXFA4 SHROOM3 H4C3 ANGPTL7 IFT25 HOXB9 PRELID3A RIBC1 SLC25A27 RDH10 SELENOP HRH1 NFXL1 SLC40A1 VKORC1 LBH TBCE IFI30 DDX17 LSM4 HMX2 OR10A2 NRSN1 DDX49 ZNF567 PTTG1 PNPLA7 TDP1 APOO GEMIN6 ENY2 MRPS33 CLDN8 OPLAH NSD2 DST ACVR2A APOLD1 CNIH4 GADD45GIP1 NCAPG TUBB CMC2 H4C15 KIF2A NUP155 ABCG2 H2BC15 PIGX CTTNBP2 GJB2 CYBRD1 MTHFD2 C19orf12 TEAD4 SRARP HSF1 HEPACAM2 MAP3K1 H3C2 CPSF3 EZH2 MIF FMO2 ABCC4 REEP5 CAPN1 RBPMS CPN2 OR5P3 KIF16B GASK1B GATA3 CARS1 CD99 DONSON DOLPP1 NFIL3 PRX TP63 GPD1L PCM1 NUSAP1 DTL CBX7 GSTT2 NDUFA6 HS3ST4 LRR1 PPIL1 CELSR3 SH3BGRL LPCAT1 FN1 EME1 TSPAN1 MRPS17 SRPK1 E2F2 SEC31B CEBPG PTRH2 CDKN2A H2BC12 NPHP1 CCT6A TPX2 STC2 DIRAS3 LIFR MAOB GNB4 NDUFA8 GLRX CDCA8 ATAD2 C3orf18 HBA1 SLC16A4 ABL2 NEDD4L FMOD NCS1 TMEM65 DERL1 UBL5 MKRN3 TMEM70 TAPBP EFNB3 CD58 H2AC17 MEX3A JAM2 RUFY2 SRSF5 AFAP1L2 ISG20 PANX1 NOX4 HM13 MSX2 HENMT1 TIMM8A PPIP5K1 CSRP1 MCUB RFLNA CCDC122 FABP5 DHDH NCKAP5L PLEKHA6 TIMP2 MRPS7 NRN1 LRRFIP1 ABCA5 SPSB1 KLHDC4 CLDN18 CDO1 HJURP CELA1 TPI1 GINS3 RIC3 TIMM17A H2AC14 HEPN1 C1orf116 YARS1 NUP85 INSIG1 CD276 SEC61G SPAG5 CHAC2 BEND5 SLC52A2 TNFRSF12A MNS1 C19orf53 INTS7 GRAMD2B GJA1 TRIM73 ADRA2A ANAPC7 ABTB2 DPH3 CEP70 GXYLT1 ZC3H18 N4BP2L1 CNN1 H3C10 TPM3 CYP4F11 DEPDC1B H4C13 ARPC4 CHST6 H2AC15 SIX4 CYRIB CLK4 ASPN ARHGEF3 NDUFA9 RAN BCL2A1 SLC50A1 DIAPH3 KNL1 FAM120B ZNF224 RAD21 TYMS COX6B1 ITGA2 NEK9 JADE2 NF1 CDKN2B CSTB ASF1B RFC4 NRG1 SIDT1 CALU PDK4 NDUFAF4 FANCI H1-1 IGSF21 LAMA3 MCM4 AKAP11 IGF1R RPN2 MRPS12 RTKN2 BARD1 BRIX1 NUDT5 FOXN2 H2AZ2 DAAM2 H1-4 H2BC21 CX3CL1 POP4 CDK3 LRP2BP CENPM ADD3 PKD2 PDSS1 ADCY7 MASTL AGTR1 CFI CBX3 PSMB2 RASSF6 CYP1A2 CLDN11 FGF14 PRDX1 PCSK1 NARF ENTREP1 RBM5 NRG2 H2AC19 CXCL12 COQ2 HNMT GSTM4 USP34 HLTF WDR76 PDXDC1 CHTF18 ABRACL ZNF134 MMP11 TSBP1 PUF60 B4GALT3 HOXA7 ANAPC11 PNRC1 WIF1 SERPINB6 SLFN11 COX5A RAB6C ITIH5 CENPN CNKSR3 HILPDA BCL6B SCN4A NIBAN1 ZNF250 SNURF CISD2 C1orf122 RHBDL2 KLHL29 IL4I1 KIF11 QPCT THBS2 NLGN4Y ANKRD30A BEX1 GLIPR1L2 ALDH7A1 HYLS1 EXO1 SFRP1 PDE2A TK1 DOLK TPMT RHD NXT1 SEPTIN3 IGF1 PSMA5 HOXA2 ACTA2 CTLA4 RNASEH2A GPRIN1 RPL15 ZMAT1 CHEK2 FBXO5 TMTC1 KNSTRN HIF1A ME1 H2BC11 BIRC5 TSEN34 ARMCX2 SSBP2 PDK1 KIF14 KDELR2 GIN1 TTF2 TOP2A LAPTM4B CTSA VKORC1L1 TTK ART3 GALNT10 SPAG8 SAV1 ATP5MF AIG1 ZNF219 CYGB FOXD2 NR3C1 ZNF780B PALB2 AUH CSK RGMB NISCH H2AZ1 CENPA CLSTN2 TIPIN LETM2 ECT2 COL1A1 GLI3 CORO2B MED30 HBD EPRS1 ERI2 GGTA1 CCNG1 PAICS PDGFD AR ISM1 PMCH PELI2 CABCOCO1 ALYREF ZNF501 GSDMC NAIP H2AC20 CLXN PGR CHRNA5 KIF15 HORMAD1 CHML BBS2 MKI67 CEP76 SMARCC2 INCENP TALDO1 KCNE1 SH3BGRL2 DNAH5 SH3BP5L ZIC1 BOP1 TROAP ILF2 ASS1 NTRK2 NAV2 NDUFB9 PDIA5 CDRT4 BCAT1 LTBP1 TIMELESS NOSTRIN FYCO1 STAT5A CMYA5 SULT2B1 PFDN6 CRACD CSTF1 FOXO1 SYNPO2 SORL1 XG OXTR LPAR6 PPP1R14A HSD17B6 DIXDC1 JCHAIN ZSCAN30 PFDN2 MFAP5 VCAN FANCE H2BC17 TMEM147 RMI2 SECTM1 TPRG1 CA8 FAM89B PCTP UQCRH ZDHHC22 CKAP4 STAT6 COX6A1 IQGAP2 SCN2B RNPC3 ADGRG6 OIP5 NDUFS8 THAP6 NDC1
